Paper: PMC11536387
Source: Rummagene, which extracts columns of genes from supplementary tables. Genes are given as human symbols even where the study used another organism, and not in the table's order.

Column: JEV2-13-e12519-s001.docx-0-SPP1
Genes (14): APOE, CASP1, CST7, CTSD, FTH1, GAPDH, IL18, IL1B, LPL, NLRP3, PYCARD, SPP1, TREM2, TYROBP
